Paper: PMC4110370
Source: Rummagene, which extracts columns of genes from supplementary tables. Genes are given as human symbols even where the study used another organism, and not in the table's order.

Column: 1477-7827-12-67.nxml--Gene
Caption: mRNA abundance during oocyte maturation and early development until initiation of embryonic genome activation [**2**]  Effects of α-Amanitin treatment on mRNA abundance in bovine 8C embryosSMAD1SMAD5BMP2BMP3BMP7BMP10ALK3ALK6ALK2
Genes (9): ACVR1, BMP10, BMP2, BMP3, BMP7, BMPR1A, BMPR1B, SMAD1, SMAD5
